Paper: PMC10680785
Source: Rummagene, which extracts columns of genes from supplementary tables. Genes are given as human symbols even where the study used another organism, and not in the table's order.

Column: media-1.xlsx-Supp_Table_8-qPCR_primers-Supplemental_Table_8_qPCR_Primer_sequences
Caption: with gene expression. QTLs were tested in a total of 109 tissues and cells (**Supplementary Table 1**)
Genes (8): ATG14, GBA1, ULK1, LAMP1, ATP6V0D1, CTSD, CTSL, MCOLN1

Column: media-1.xlsx-Supp_Table_9-GCTA-COLOC-Unnamed_1
Caption: with gene expression. QTLs were tested in a total of 109 tissues and cells (**Supplementary Table 1**)
Genes (292): RPL26, C8orf74, RHOBTB1, IL36A, H3-3A, FBXO33, CPSF4L, RBM15, FRG1, HOXC4, CHTF8, SDF4, ANTXR1, PGA3, YIF1A, AP5Z1, SMIM14, TOMM5, ALKAL2, TM9SF1, TMEM217, YWHAE, SPOP, HLA-A, MSRA, GOLGA8G, NBPF1, LONRF1, ALG1, TRIM32, CCND1, TTLL1, BRMS1, LRRC45, DDHD2, PTPA, SEBOX, VIPR2, TLDC2, FOXF2, EHD4, PDCD1LG2, SLC2A3, USP17L2, CNN3, NOCT, LEO1, TAF9, ZNF705D, SPATA1, MDK, FXYD7, RPRM, CRB3, ZNF556, DEFB130A, SLCO1B3, NOP2, BBS5, GATA4, NMT1, HYLS1, MPPE1, PRR19, PLCH1, VTI1B, CA12, UMODL1, CALB1, ANGPTL7, DEFB135, VCPIP1, NOX5, HEATR5B, ZNHIT1, IFNL1, HSPA13, CD68, ZIK1, PINX1, BANF2, PAFAH1B2, BACH1, RPP14, KRT20, TAGAP, TRIM10, JAKMIP1, DBNL, AKAP11, ADCY5, HNRNPL, ZBTB24, MRPL19, TBCD, MTMR9, HEPACAM, CCDC102A, IL22, ZNF764, SLC67A1, SPAM1, SLC22A10, RPE, CTSE, OR2A7, ZNF300, SGCZ, CTSB, C4orf46, PRAG1, USP17L7, OR2AK2, SHC2, PPFIA1, VCPKMT, FCRLA, CYP2B6, RHBDL3, STAR, DBI, TRIM71, GADL1, APLP1, BOC, PSMC4, FIS1, S1PR4, CLDN23, TEAD2, TMEM102, ZNG1A, KCNC4, DBNDD1, ST6GAL2, FAM86B2, CLCF1, BAIAP2, ARTN, KCNH3, SUOX, RBBP8, RFLNB, RAB37, CCL23, SLC45A4, SOX7, NRBP2, CALD1, FAM241A, BAIAP2L1, TIFA, OPRD1, NFATC2IP, WASHC5, HDAC9, FAM86B1, DHX33, KLHL38, NIPAL2, KLK15, CELF2, ZNF417, FAM234A, IFT38, HACD1, SLC35A3, IRF5, XKR6, WIPF3, DEDD, ZNF214, CHKA, SHD, MYH10, ZSCAN1, UNC79, RHOBTB2, NEIL2, NAIP, TMEM259, RBM15B, PKHD1, AMPD3, TIRAP, FAM24B, ANK3, METAP2, NECTIN2, MRFAP1L1, TTC8, GJC1, CDKN1A, KCNA2, TSPAN32, DCUN1D1, SRGAP3, FUT3, DEFB134, ERO1A, KRT37, PIGB, PLEC, AOX1, FDFT1, DNAJB14, MFHAS1, XPO1, EEPD1, TOP2B, GRPEL2, PRSS55, STAP2, CBLN1, LHX4, TAMM41, DLC1, GNGT2, FRMPD2, DDHD1, CLDN7, TRMT9B, CD163, TOPORS, CD200R1, SCLY, CAB39, FAM167A, NUP50, ADAM28, SPDYE1, IFI6, BLK, CDH7, COL17A1, GABRB1, SLC30A5, TCAF2, UNC45A, ITCH, STX8, VWA3B, DEFB136, SLC35G5, ATP5MG, RP1L1, CYP2F1, OR6F1, DKK2, ZDHHC21, RNF222, SIRPA, NINJ2, SPACA4, PKD2, PDE4DIP, RNF39, PRSS51, SPRY1, TMIGD2, PPOX, OR52K1, ZNF274, CADM3, LIPN, PSMB5, CRIM1, GYPC, PLEKHB1, COG3, ZNF331, QTMAN, NUP42, CAP1, CLRN2, COX16, PTPN20, PRRC2C, DNPEP, FAHD2B, ZC3H11A, KIF18B, RHOG, TBC1D26, TBCA, C8orf48, HK1, TNKS, FAM91A1, MINPP1, DPYD, TLX2
